Gene lists read by software from the paper's tables and supplementary files (Rummagene). Names were converted to human gene symbols, whatever the organism studied; row order is not kept.

Genes (23): ACTA2, ACTB, ACTG1, ACTG2, ACTN1, ACTN4, ACTR2, ACTR3, ALK, CDH1, EGFR, FGFR1, GRHL2, MAP2K1, NRAS, RNF11, ROS1, SMAD3, SNAI2, TGFB1, VIM, ZEB1, ZEB2
Column: 432_2021_Article_3819.nxml--Gene_symbol
Caption: Analysis from cBioPortal (Cerami et al. 20**1**)  Genes correlated with CAP1 in NSCLCACTN4ACTG1ACTR3ACTBACTR2ACTN1ACTA2ACTG2EGFRRNF11ALKROS1MAP2K1NRASFGFR1CDH1VIMSNAI2ZEB1ZEB2GRHL2TGFB1SMAD3

Paper: PMC8752530
